Gene lists read by software from the paper's tables and supplementary files (Rummagene). Names were converted to human gene symbols, whatever the organism studied; row order is not kept.

Genes (10): ATP5PF, F10, F11, F12, F2, F3, F5, F7, F8, F9
Column: main.nxml--Formulation_no
Caption: larger surface area for drug absorption. Results of globule size analysis are shown in **Table 6**  Mean globule size, polydispersity index and cloud point of different SNEDDS formulationsF1F2F3F4F5F6F7F8F9F10F11F12F13F14F15

Paper: PMC4475819
